Paper: PMC4747654
Source: Rummagene, which extracts columns of genes from supplementary tables. Genes are given as human symbols even where the study used another organism, and not in the table's order.

Column: v1.xml-Table_1-Unnamed_0; v1.xml-Table_2-Unnamed_0; v1.xml-Table_3-Unnamed_0; v1.xml-Table_4-Unnamed_0; v1.xml-Table_5-Unnamed_0
Genes (15): CCL13, CCL2, CCL5, CRP, CXCL11, ICAM1, ICAM3, IGFBP1, IL6, IL6R, MMP9, MPO, TNFRSF1A, TNFRSF1B, VEGFA
